Paper: PMC12281590
Gene lists read by software from the paper's tables and supplementary files (Rummagene). Names were converted to human gene symbols, whatever the organism studied; row order is not kept.

Column: mmc2.docx-4-Unnamed_0
Genes (159): CASP3 BAX AKT1 MAPK9 TGFB1 JAK3 TGFB3 MAP3K7 CDK2 PIK3CB FOS ATF2 DDB1 STAT5A AKT2 ARAF CCNE1 IRF7 IFNA7 PRKCA YWHAQ TBK1 TLR2 CREB3L2 MAP2K2 TAB2 PRKCB TLR4 CASP10 RAF1 HRAS IFNA17 CREB1 BIRC5 FASLG SMAD3 TRAF6 MYC CCNE2 STAT5B BCL2 TIRAP STAT1 MAPK1 SOS1 CREB3L3 PIK3CA IFNA13 NFKB1 NFATC4 E2F3 IFNA14 CASP8 DDX3X CREBBP IFNA16 IFNA21 MAPK3 TP53 HSPG2 TYK2 YWHAB CREB5 SRC TGFBR2 ELK1 STAT6 VDAC3 MAPK11 PTK2B MAP2K3 IKBKG PCNA IFIH1 GRB2 STAT2 TICAM1 MAPK13 MAVS FAS IFNA5 CASP12 STAT4 TGFBR1 MAPK14 IL6 SMAD4 YWHAZ ATP6AP1 PIK3R3 NFKBIA IFNA6 NFATC2 CXCL8 CREB3 MMP9 PRKCG SOS2 TRAF3 AKT3 TLR3 CDKN1A PIK3R2 IKBKB ATF6B KRAS RELA BAD IFNA10 JUN FADD MAPK10 TNF E2F2 MAP3K1 IFNA2 ATF4 MYD88 IFNA4 TGFB2 MAP2K1 NFATC3 JAK2 CASP9 DDB2 CREB3L1 EGR2 JAK1 BRAF STAT3 IFNA8 APAF1 IFNB1 MAPK8 TAB1 IFNA1 PIK3CD CCNA2 IRF3 EGR3 MAP2K7 SLC10A1 BID E2F1 IFNAR1 RB1 CYCS IRAK4 PIK3R1 CREB3L4 EP300 IRAK1 CHUK IKBKE MAP2K4 MAP2K6 NRAS NFATC1 MAPK12

Column: mmc2.docx-5-Gene
Genes (19): IRAK1 IKBKE JAK1 PIK3R1 FADD GRB2 CASP12 CREB5 BAX AKT3 E2F1 TRAF6 MAPK11 TGFBR2 STAT1 E2F2 IRF7 CCNE1 RELA
